Paper: PMC6277624
Gene lists read by software from the paper's tables and supplementary files (Rummagene). Names were converted to human gene symbols, whatever the organism studied; row order is not kept.

Column: jcav09p4108.nxml--Protein_Symbol
Caption: Table **3**  The hub proteins in the up-regulated and down-regulated protein-protein interaction network. (Top 20 in each)ORC1PABPC1RFC5SEC61A1AP2M1PRKACBEDN1KALRNSMAD2SMAD4
Genes (10): FYN, SRC, RAD51, HDAC1, TP53, CAD, BCL2, TSPO, CTNNB1, MAPK3

Column: jcav09p4108.nxml--Protein_Symbol_1
Caption: Table **3**  The hub proteins in the up-regulated and down-regulated protein-protein interaction network. (Top 20 in each)ORC1PABPC1RFC5SEC61A1AP2M1PRKACBEDN1KALRNSMAD2SMAD4
Genes (10): GRB2, ITGA2, DNM2, RHOB, DECR1, SMARCA4, MAPK8, KDR, ALDH18A1, KAT2B

Column: jcav09p4108.nxml--Protein_Symbol_2
Caption: Table **3**  The hub proteins in the up-regulated and down-regulated protein-protein interaction network. (Top 20 in each)ORC1PABPC1RFC5SEC61A1AP2M1PRKACBEDN1KALRNSMAD2SMAD4
Genes (10): CFL1, CDK16, EGR1, CCT3, SIRT1, INSR, FLT1, SMARCA2, BIRC5, NME2

Column: jcav09p4108.nxml--Protein_Symbol_3
Caption: Table **3**  The hub proteins in the up-regulated and down-regulated protein-protein interaction network. (Top 20 in each)ORC1PABPC1RFC5SEC61A1AP2M1PRKACBEDN1KALRNSMAD2SMAD4
Genes (10): AP2M1, PRKACB, ORC1, KALRN, SMAD2, SEC61A1, PABPC1, SMAD4, RFC5, EDN1
